Paper: PMC5054584
Source: Rummagene, which extracts columns of genes from supplementary tables. Genes are given as human symbols even where the study used another organism, and not in the table's order.

Column: 13059_2016_1068_MOESM2_ESM.xlsx-Sheet1-Gene_Symbol
Genes (133): RNF122, SOX10, NTN1, APOLD1, SPATC1L, JAZF1, UGGT2, RGS14, FLVCR2, ABR, SP140, EML4, ADCY7, DHX30, GGT7, TSPAN14, PCDHB10, PDGFC, AVP, MRPS26, KRT73, PDLIM4, TOMM40, LOXL2, DDB2, SNAI2, TMC6, RPUSD4, CRHBP, VRTN, PYGM, GRIN2B, NRN1, AIFM2, EHD3, TMEM176A, MAPKAP1, JAK2, RETNLB, ESF1, BCLAF1, GALNT5, DLK1, SUN1, MSH4, HDAC11, CD40, AK5, UQCRC1, PRG2, VSNL1, NCOR2, GLP2R, ATP8A2, BDH2, ARHGEF19, EP300, BAK1, SP6, MGMT, TAB1, PRKN, EDNRB, MLLT3, MRE11, TCTN2, FERMT1, MTMR11, TGFBR1, NEK6, FAHD1, PA2G4, PCDH15, TOM1L1, SYNC, QDPR, AMN, PHYHIPL, EYA4, ZNF511, LIG1, CCDC24, RYBP, PEX1, KCNA4, H3C6, MYL4, HTR3A, ZNF296, UGT3A1, NTRK2, HTRA4, LRRC47, NTS, EFS, SNX20, ETHE1, GPR137, MTCL1, VAMP5, TSPAN33, WDR75, ACTG1, ADAM11, COX5A, CALCA, KRT82, ZNF256, XYLB, KPNA2, TDG, RASD1, PCDHGA12, ZFP64, PRSS41, CCND1, RTKN, HAUS6, TMEM100, FBXL14, FAM241B, SETD7, ZFR, SH3TC1, KLF15, DAB2IP, TNS2, CD14, EVA1C, HLA-DMB, HRH2, TEF, H1-0
